Source: Rummagene, which extracts columns of genes from supplementary tables. Genes are given as human symbols even where the study used another organism, and not in the table's order.

Genes (124): AGO2, AKAP9, ALYREF, APOBEC3G, ATXN2, BRF1, CALR, CAPRIN1, CASC3, CCAR1, CCR4, CELF2, CIRBP, CPEB1, CYFIP2, DAZAP2, DCP2, DDX1, DDX3X, DDX5, DDX6, DHX36, DHX9, DNAI1, EDC3, EDC4, EIF2A, EIF2S2, EIF3A, EIF4A1, EIF4A2, EIF4G1, ELAVL1, ELAVL2, ELAVL3, ELAVL4, EWSR1, FASTK, FMR1, FUS, FXR1, FXR2, G3BP1, G3BP2, GBP2, GRB7, HNRNPA0, HNRNPA1, HNRNPA3, HNRNPAB, HNRNPC, HNRNPD, HNRNPH1, HNRNPK, HNRNPL, HNRNPM, HNRNPR, HNRNPU, HSPA8, HTT, IGF2BP1, ILF2, ILF3, IPO8, IPPK, KHDRBS1, KHSRP, KLC1, LIN28A, LSM1, LSM14A, MATR3, MBNL1, MEX3A, MEX3B, MSI1, NONO, NPM1, NRP1, NUCLEOLIN, NXF1, PABPC1, PAN2, PAN3, PCBP2, PHB2, PKP1, PKP3, PRKRA, PSD3, PSPC1, PTK2, PUM1, PUM2, PURA, PURB, RACK1, RBM3, RBM42, RC3H1, RC3H2, RPL3, RPS6KA3, RTCA, SERBP1, SFPQ, SPATS2L, STAU1, SYNCRIP, TAF15, TARDBP, TDRD3, TIA1, TIAL1, TNRC6A, TNRC6B, TRAF2, TRIM2, TRIM3, UPF1, UPF2, UPF3A, USP6, YBX1
Column: ncomms9088-s3.xlsx-Protein_overlap-RNA_granules
Caption: Supplementary Data 2Cross-comparison of proteins associated with RNA stress granules, hydrogel-like structures, and PAR1112. The first spreadsheet contains the complete protein lists, its overlap, prion scores according to Li et al.13, and RG/RGG repeats according to Thandapaniet al.14. Right-tailed p-values (Fisher's exact test) are provided in the second spreadsheet

Genes (96): ACTB, ACTG1, AP2A2, AP2B1, ATXN2, ATXN2L, CALM2, CAPRIN1, DAZAP1, DDX1, DDX17, DDX3X, DDX5, DDX6, DHX9, EIF3D, EIF3H, EIF3I, EIF4G3, EWSR1, FMR1, FUBP1, FUBP3, FUS, FXR1, FXR2, G3BP1, G3BP2, H2AC13, HNRNPA0, HNRNPA1, HNRNPA2B1, HNRNPA3, HNRNPAB, HNRNPC, HNRNPD, HNRNPDL, HNRNPF, HNRNPH1, HNRNPH2, HNRNPK, HNRNPL, HNRNPM, HNRNPR, HNRNPU, HSPA2, ILF2, KHDRBS1, KHSRP, LENG8, LSM12, MATR3, NPM1, NUCLEOLIN, NUFIP2, NUP214, PABPC1, PABPC4, PCBP1, PCBP2, PCID2, POLR2B, PRRC2C, PURB, RACK1, RBM3, RBMS1, RBMX, SERBP1, SMAP2, SNRNP70, SRSF1, SRSF5, SRSF6, SRSF7, SSB, STAU1, SYNCRIP, TAF15, TARDBP, TIA1, TIAL1, TNRC6B, TNRC6C, TRA2B, TSLIG3A, TUBA1B, TUBB, UBAP2, UBAP2L, UPF1, YBX1, YTHDF1, YTHDF2, YTHDF3, ZFR
Column: ncomms9088-s3.xlsx-Protein_overlap-B-isox_precipitate

Genes (153): APTX, ARL1, ATP5F1A, ATP5F1B, ATP5F1C, ATP5F1D, ATP5MG, ATP5PB, ATP5PD, ATP5PO, ATXN2L, BAG6, BANF1, CANX, CAPRIN1, DDX1, DDX21, DDX3X, DDX5, DHX36, DHX9, ELAVL1, EWSR1, FMR1, FUS, FXR1, FXR2, G3BP1, G3BP2, H2AX, H3-4, H4C12, HK1, HNRNPA2B1, HNRNPAB, HNRNPC, HNRNPK, HNRNPM, HNRNPU, IGF2BP1, IGF2BP3, ILF2, ILF3, IMMT, IQGAP1, LARP1, LIG3, LMNA, MATR3, MOV10, MTOR, MYH9, NMNAT1, NNT, NONO, NPM1, NUCLEOLIN, NUFIP2, PABPC1, PABPC4, PARP1, PARP2, PHB1, PHB2, PRKDC, PRRC2C, PURA, PURB, RICTOR, RPL10A, RPL11, RPL12, RPL13, RPL14, RPL15, RPL17, RPL18, RPL18A, RPL19, RPL23, RPL24, RPL26, RPL27, RPL27A, RPL28, RPL30, RPL31, RPL35, RPL35A, RPL36A, RPL4, RPL6, RPL7, RPL7A, RPL8, RPL9, RPLP0, RPLP1, RPLP2, RPS10, RPS11, RPS12, RPS13, RPS14, RPS15A, RPS16, RPS17, RPS18, RPS19, RPS2, RPS20, RPS23, RPS24, RPS25, RPS26, RPS27A, RPS3, RPS4X, RPS5, RPS6, RPS7, RPS9, RPSA, SERBP1, SFPQ, SFXN1, SFXN3, SLC25A11, SLC25A13, SLC25A3, SLC25A5, SLC25A6, SRP14, SSBP1, SSRP1, SUPT16H, SYNCRIP, TAF15, TMED10, TMPO, TOMM22, TOMM40, TOP2A, UPF1, VDAC1, VDAC2, VDAC3, XRCC1, XRCC5, XRCC6, YBX1, YBX3, ZC3HAV1
Column: ncomms9088-s3.xlsx-Protein_overlap-PAR-associated

Genes (28): CAPRIN1, DDX1, DDX3X, DDX5, DHX9, EWSR1, FMR1, FUS, FXR1, FXR2, G3BP1, G3BP2, HNRNPAB, HNRNPC, HNRNPK, HNRNPM, HNRNPU, ILF2, MATR3, NPM1, NUCLEOLIN, PABPC1, PURB, SERBP1, SYNCRIP, TAF15, UPF1, YBX1
Column: ncomms9088-s3.xlsx-Protein_overlap-Overlap

Genes (224): ABL1, AKT1, AKT2, AKT3, ALPK3, ATM, ATR, AURKB, AURKC, BAZ1B, BMP2K, BRAF, BRSK1, BTK, BUB1, BUB1B, CAMK1, CAMK1D, CAMK4, CAMKK1, CAMKK2, CASK, CDC7, CDK1, CDK11A, CDK11B, CDK12, CDK13, CDK14, CDK2, CDK20, CDK4, CDK5, CDK6, CDK7, CDK8, CDK9, CDKL1, CDKL2, CDKL5, CHEK1, CHEK2, CHUK, CILK1, CLK1, CLK2, CLK3, CLK4, CLP1, CMPK1, CSNK1A1, CSNK1D, CSNK1E, DAPK3, DCK, DCLK3, DGKI, DGKQ, DGKZ, DMPK, DYRK1A, DYRK1B, DYRK2, DYRK3, EGFR, EIF2AK2, ERBB2, ERBB4, FER, FGFR1, FLT4, FRK, FYN, GRK5, GSK3B, HASPIN, HCK, HIPK1, HIPK2, HIPK3, IKBKB, IKBKE, IP6K1, IP6K2, IPMK, IPPK, IRAK1, ITPKC, JAK2, KDR, LATS2, LIMK1, LIMK2, LYN, MAK, MAP2K1, MAP2K4, MAP2K6, MAP2K7, MAP3K2, MAP3K20, MAPK1, MAPK10, MAPK11, MAPK12, MAPK14, MAPK3, MAPK4, MAPK6, MAPK7, MAPK8, MAPK9, MAPKAPK2, MAPKAPK3, MAPKAPK5, MASTL, MKNK1, MKNK2, MTOR, NEK1, NEK11, NEK2, NEK4, NEK6, NEK7, NEK9, NLK, NME1, NME2, NOL9, NUAK1, PAK2, PAK5, PAK6, PASK, PDIK1L, PDPK1, PIK3C2A, PIK3C2B, PIK3CB, PIM1, PIP4K2A, PIP4K2B, PIP5K1A, PIP5K1C, PKM, PKN1, PKN2, PKN3, PLK1, PLK3, PLK4, PNCK, PNKP, PRKAA1, PRKAA2, PRKACA, PRKACB, PRKCA, PRKCB, PRKCD, PRKCE, PRKCI, PRKD2, PRKDC, PRKX, PRP4K, PSKH1, PTK2, PTK2B, PTK6, RAF1, ROCK2, RPS6KA1, RPS6KA2, RPS6KA3, RPS6KA4, RPS6KA5, RPS6KA6, RPS6KB1, RPS6KB2, RYK, SEPHS1, SGK1, SGK2, SIK1, SMG1, SNRK, SPEG, SPHK1, SRC, SRPK1, SRPK2, STK11, STK17A, STK17B, STK24, STK3, STK35, STK36, STK38, STK39, STK4, STK40, TAF1, TAF9, TAOK2, TESK2, TLK1, TLK2, TNIK, TNK2, TNNI3K, TP53RK, TTBK2, TTN, TXK, UCKL1, UHMK1, VRK1, VRK2, WEE1, WEE2, WHR1
Column: ncomms9088-s3.xlsx-Protein_overlap-Nuclear_kinases_control_group

Paper: PMC4560800
